Paper: PMC8531591
Source: Rummagene, which extracts columns of genes from supplementary tables. Genes are given as human symbols even where the study used another organism, and not in the table's order.

Column: Table_2.XLSX-formulas_2-denominator
Caption: HSP90AB1/HSP90AA1, cochaperone level to the HSP90α level in a simple ratio of FKBP4/HSP90AA1, etc. (**Supplementary Table 2**)  Click here for additional data file
Genes (16): GSR, GSS, HSP90AA1, HSP90AB1, HSP90B1, HSPA4, HSPA5, HSPA8, HSPA9, HSPB1, HSPD1, HSPH1, ST13, STIP1, STUB1, TRAP1
